Paper: PMC8638136
Source: Rummagene, which extracts columns of genes from supplementary tables. Genes are given as human symbols even where the study used another organism, and not in the table's order.

Column: 12935_2021_2308_MOESM2_ESM.doc-0-Ensembl_gene_ID; 12935_2021_2308_MOESM2_ESM.doc-0-Symbol
Caption: of metastatic and non-metastatic samples. We used the top 75% samples ranked randomly in GSE3338**2**  Additional file 2: Table S2. Gene list of ROC curves in red module
Genes (25): AUNIP, AURKA, BLM, BUB1B, CCNA2, CDC20, CDC45, CDCA5, CENPA, CENPF, CHEK1, DDIAS, E2F1, ESPL1, FOXM1, GTSE1, KIF15, KIF4A, MCM10, PLK4, POLQ, PRC1, PSRC1, SKA1, SPC25
